Source: Rummagene, which extracts columns of genes from supplementary tables. Genes are given as human symbols even where the study used another organism, and not in the table's order.

Genes (10): ADAM15, ALX1, CXCL14, DCHS2, EEFSEC, EMX2, FOXA2, HMGA2, TBX3, ZIC5
Column: pgen.1009695.s011.xlsx-Sheet1-Unnamed_8
Caption: jPlease find the full result of T1-T5 in **S3 Table**  Full results 20 GWAS signals in Tanzania.(XLSX)  Click here for additional data file

Paper: PMC8375984
